Paper: PMC4370643
Source: Rummagene, which extracts columns of genes from supplementary tables. Genes are given as human symbols even where the study used another organism, and not in the table's order.

Column: pone.0120728.pdf-0-β-actin
Genes (5): CALCA, CCL2, IL10, IL6, SERPINE1
